Paper: PMC6336817
Source: Rummagene, which extracts columns of genes from supplementary tables. Genes are given as human symbols even where the study used another organism, and not in the table's order.

Column: 41467_2018_8133_MOESM3_ESM.xlsx-Sup_Fig_11e-gene
Caption: a Supplementary Information file. The source data underlying Figs. 2g, h, 3a, c, e, **4**  Supplementary Data 1
Genes (5): ENO2 KLK3 ONECUT2 RB1 TP53
